Gene lists read by software from the paper's tables and supplementary files (Rummagene). Names were converted to human gene symbols, whatever the organism studied; row order is not kept.

Genes (21): PGBD1, LAMC1, TRIM21, SFXN2, PPL, NOL7, DNAJC16, NPHP3, DPY19L4, RANBP2, PCDHB7, MRPL54, CHSY3, MMP25, MANEA, PPM1D, SKIC3, MET, PLEC, ZDHHC18, LTBP2
Column: oncotarget-09-11009-s002.xlsx-Supplementary_Table_1-Unnamed_1
Caption: confirmed the expression of RNA corresponding to 33 neoantigen epitopes with RNA sequencing data (**Supplementary Table 1**)

Genes (14): RNF19B, SSRP1, LRRK1, XPNPEP3, MYC, FBXL19, LARS2, NEURL4, KHDRBS1, GYS1, ACP3, SBDS, NFE2L3, BCKDK
Column: oncotarget-09-11009-s004.xlsx-Supplementary_Table_3-Unnamed_1
Caption: cancer sample. The material was isolated from a 64 year-old patient diagnosed with stage **3**

Genes (82): COL6A6, PDE10A, PKHD1, DMD, CYP2A7, PRSS53, PDE11A, ZNF750, IKZF1, XPNPEP3, ZNF250, ETV6, ZNF576, CSPG4, FBXL19, RIT2, CHRNA4, ANO5, FAM111A, SGK1, PCSK2, SLITRK1, TPRX1, LUZP4, LARS2, MEI1, ARSI, ZMYM5, ARHGAP35, KIF5A, GABRP, IL13, NFE2L3, ROCK2, SMC5, DOCK2, GIGYF2, PLPPR3, ZMIZ2, ARID1A, STAR, ACP3, DNAH9, ELMOD1, MCHR2, CYP27B1, MMEL1, ZNF541, ODAD2, SEMG2, TGFB1I1, GYS1, CHD6, ZNF676, PCDH20, HTATSF1, JCAD, TRANK1, GPR119, ZFPM1, LRRK1, CSMD3, KHDRBS1, VCAN, SBDS, ATP2B3, RNF19B, NEURL4, REG3A, POLA1, FOXJ3, PRR32, BCKDK, SSRP1, TAS2R9, PAPOLB, GLRA2, FZD5, PIK3CA, COX6A2, CTBS, MYC
Column: oncotarget-09-11009-s003.xlsx-Sheet1-Unnamed_5
Caption: non-synonymous mutations and calculated the affinity of potential neoantigen epitopes to a HLA-A0201 molecule (**Supplementary Tables 2**)

Paper: PMC5834292
